Paper: PMC11187587
Gene lists read by software from the paper's tables and supplementary files (Rummagene). Names were converted to human gene symbols, whatever the organism studied; row order is not kept.

Column: jvms-86-631.nxml-Table_1-Classified; jvms-86-631.nxml-Table_2-Class
Genes (6): C4A C5 C2 C7 C3 C6
